Paper: PMC8084301
Gene lists read by software from the paper's tables and supplementary files (Rummagene). Names were converted to human gene symbols, whatever the organism studied; row order is not kept.

Column: AN20758251-13-01-047.nxml--Mutated
Caption: **Table**  Inherited muscle disorders and the potential gene therapyDMDLAMP2TAZMTM1LAMA2GAACAPN3DYSFSGCASGCBFKRPPABPN1
Genes (11): CAPN3, SGCA, PABPN1, LAMA2, LAMP2, DYSF, GAA, DMD, MTM1, FKRP, SGCB
